Source: Rummagene, which extracts columns of genes from supplementary tables. Genes are given as human symbols even where the study used another organism, and not in the table's order.

Genes (614): ABCA2 ABCA5 ABCD3 ABCG1 ACACA ACADS ACADSB ACAP2 ACER2 ACLY ACO1 ACOT1 ACOT8 ACSF3 ACSL5 ACSS2 ADAM9 ADAMTS15 ADCY10 ADPRHL1 ADRA1D ADRB2 AGPAT2 AHCYL1 AHCYL2 AHDC1 AHNAK AK2 AKAP13 ALDH9A1 ALKBH3 ALPL AMACR AMER1 AMOTL1 AMOTL2 ANGPT1 ANGPT4 ANGPTL3 ANGPTL4 ANKRD33B ANXA6 AP1B1 APLP2 APOOL ARL6IP1 ARPC1B ARRDC1 ASNS ASPNAT ASXL1 ATAD3A ATF2 ATF5 ATG10 ATP1A1 ATP1B3 ATP4B ATP6V0A1 ATP6V1H ATPAF2 B3GALNT1 BAG1 BCAT2 BCKDK BCL6 BCL9L BCS1L BET1 BLVRA BMF BMP2K BOLA3 BTF3L4 CALM3 CARHSP1 CBR4 CCDC91 CCDC9B CCL2 CCN1 CD81 CD82 CDC42EP1 CDC42EP4 CDH2 CDO1 CDS2 CHCHD3 CIAO2A CISD1 CITED2 CLEC2D CLIC5 CLTB CMPK1 CMPK2 CMTM7 COA3 COBLL1 COG2 COL12A1 COL27A1 COL4A1 COMMD3 COQ5 CORO1B COX18 CPT1A CPT2 CRAT CREB3L2 CREG1 CRIM1 CRIP2 CROT CRYAB CS CSAD CSF1 CTH CTNNAL1 CX3CL1 CXCL10 CXCL9 CXXC5 CYCS CYP27A1 DAPK1 DDHD2 DDO DDX3X DDX5 DEGS1 DENR DHCR7 DHDH DHRS7B DHX34 DLAT DLD DNAJB6 DNAJC11 DNAJC22 DNAJC3 DNLZ DOCK7 DOK1 DPEP1 DPY30 DPYSL4 DSC2 DSE DTL DUSP10 DYRK2 ECHDC1 ECI2 EDEM1 EEIG1 EEIG2 EHD2 EIF4E3 EIF4EBP2 EIF4G1 EIF5A2 ELMOD2 ELMOD3 ELOVL5 EMC4 EMSY ENDOD1 ENOX1 ENTPD5 ENTPD6 EPB41L1 EPDR1 EPHX1 EPN2 EPPK1 ERAL1 ERGIC1 F11R FABP4 FABP5 FADS3 FAM120A FAM20B FAM20C FAM228B FAM3C FBXW5 FCF1 FERMT2 FGFR1OP2 FIGN FMO1 FMO2 FOXJ2 FOXM1 FTH1 FZD1 GABARAPL1 GALT GARNL3 GAS1 GATAD1 GBE1 GBP2 GBP3 GCSH GDF5 GFM1 GLIPR2 GLRX GLRX5 GLS GMPR GNS GOLIM4 GRK5 GSK3A GSTA4 GSTM2 GSTO2 GSTT1 GTF2IRD1 GUF1 HACL1 HADH HADHA HAUS3 HDAC11 HDAC4 HEG1 HERC6 HOOK1 HPD HRCT1 HS2ST1 HSD17B12 HSD17B4 HSPA9 HSPD1 HTRA1 HTRA3 ID3 IDH2 IFT56 IL6ST IMMT IRAK1 IRF9 IRS2 ISCU ITGA7 ITGB5 ITIH4 JARID2 JUN KCP KCTD12 KHK KIF3C KIFC3 KLF15 KLHDC10 KLHL25 KMT5A KRCC1 KYAT1 LACTB LACTB2 LASP1 LAX1 LCTL LDAH LIFR LIMS2 LMAN1 LMO4 LMTK2 LPCAT3 LPGAT1 LRP1 LRRC59 LRRC8B LUC7L LYRM7 LZTS3 MAFF MAFK MAML2 MAP3K7 MAPK8IP1 MAPKAP1 MAPRE3 MCL1 MCUR1 ME1 MED22 MET METAP1D MFGE8 MGRN1 MICAL2 MICOS10 MINDY2 MKLN1 MLEC MMACHC MMD MOSPD3 MPDZ MRAP MRPL19 MRPL30 MRPL34 MRPL38 MRPL43 MRPL9 MRPS17 MRPS18B MRPS2 MRPS33 MRS2 MSL2 MSRB3 MTCH2 MTPN MTSS2 MTURN MVD MVK MYC MYO1C NAP1L4 NCOA5 NDUFA10 NDUFA8 NDUFAB1 NDUFAF1 NDUFB5 NEDD4L NEK6 NINJ1 NKIRAS2 NLRC5 NMNAT1 NNAT NOL3 NOP10 NPEPL1 NPR3 NQO1 NR4A3 NR6A1 NRP1 NT5C NUDT12 NUDT19 NUDT5 NUDT7 NUFIP2 NUP205 OAT OGFOD2 OLA1 OPA1 OPHN1 OXNAD1 PAIP2 PARP6 PARVA PCBD2 PCSK5 PCYOX1 PDE1A PDHB PDHX PDK1 PDP1 PDSS1 PDZRN3 PEX16 PEX19 PHB2 PHPT1 PIK3AP1 PIMREG PKD2L2 PKP2 PLA2G15 PLCD1 PLD2 PLEKHG6 PLPP3 PLS3 PLSCR2 PLTP PM20D1 PMP22 PMVK PNPLA3 PNPLA8 PNRC1 POMGNT1 PPARGC1A PPCDC PPCS PPDPF PPM1A PPM1K PPP1CA PPP2R5A PPP2R5B PPP6R1 PPTC7 PRDX6 PRELID1 PRELID3B PRELP PRF1 PRKAB1 PRKAR2B PRODH PRRG2 PRSS36 PSMB9 PSPH PTBP1 PTDSS2 PTGR2 PTMS PTPMT1 PTRH2 PTS PXDC1 PXMP4 PYGL PYURF RALA RAP1GDS1 RAPGEF2 RAPSN RASGRP2 RASSF7 RITA1 RLF RMDN1 RMND1 RNASEH2A RND2 RND3 RNF10 RNF11 RNF19B RPL21 RPS6KA1 RPS6KA5 RRM2 RTCA RTF2 RTN4RL1 SASH1 SCO1 SCPEP1 SDCBP SDHD SEC14L1 SEC24D SELENBP1 SENP5 SEPSECS SERF2 SESN3 SETD7 SGSM2 SH3TC1 SHMT1 SHPK SIDT2 SIRT3 SIRT5 SKI SLC15A5 SLC1A4 SLC1A5 SLC20A2 SLC22A2 SLC25A1 SLC25A20 SLC2A1 SLC30A9 SLC33A1 SLC38A10 SLC39A13 SLC40A1 SLC6A6 SLC7A1 SLC7A6 SMAD3 SMAD6 SMARCD3 SMCR8 SMO SMOC1 SNRPC SNTA1 SNTB2 SNX33 SOCS1 SOD3 SORBS2 SORBS3 SOX9 SPATA17 SPATS2 SPTAN1 SQLE SREBF1 SRR ST3GAL4 STARD13 STAT3 STEAP3 STIM1 STK16 STRIP2 STX18 SULT1A1 SURF1 SVEP1 SYAP1 SYNJ2BP SYNPO TACC1 TAF10 TALDO1 TBC1D16 TBC1D9 TFAM TFB2M TGFBR3 THRSP TIMCC TIMP3 TINAGL1 TJP3 TK1 TKT TLCD1 TMBIM1 TMEM14C TMEM160 TMEM168 TMEM43 TMEM45B TMEM62 TMEM64 TMEM69 TMPPE TNFRSF1A TNIK TNIP1 TNRC18 TOMM40 TOMM40L TOP2A TPD52 TRAFD1 TRAPPC3 TRIM16 TRIM28 TRIP6 TRPC4AP TRPS1 TRUB1 TSPAN4 TTBK1 TTC38 TTPA TUBB2A TUT4 TWIST2 TXNIP UBE2F UBE2M UBE3B UBR1 UQCC1 UROD UROS USP10 USP24 USP36 USP8 VAC14 VASN VAV2 VMA12 VNN1 WBP1 WDR91 WTIP WWC1 YTHDF3 ZBP1 ZBTB5 ZC3H14 ZEB2 ZFAND6 ZFHX3 ZWILCH
Column: mmc8.xlsx-List_1-Supplemental_Table_7_List_of_overlapping_differentially_expressed_genes_identified_by_the_ChIP-X_enrichment_analysis_in_iBAT_of_the_cold-acclimated_mouse_cohort_8_C

Paper: PMC13815587
